Paper: PMC12785251
Source: Rummagene, which extracts columns of genes from supplementary tables. Genes are given as human symbols even where the study used another organism, and not in the table's order.

Column: ijms-27-00127.nxml-Table_2-Method
Genes (7): BDP1, EDN3, EDNRB, MYO6, PAX3, PAX8, SOX10
